Paper: PMC13735617
Gene lists read by software from the paper's tables and supplementary files (Rummagene). Names were converted to human gene symbols, whatever the organism studied; row order is not kept.

Column: v1.xml-Table_1-Gene_symbol
Genes (26): FGB SERPINA3 S100A2 HBB MPO PDGFC SERPINA1 SCO2 LTF SLC31A2 AOC1 AMBP CA12 HMOX1 F5 ATP7A ATP7B SLC40A1 CXCL10 ALB GC FXN GOLM1 CHI3L1 HP PAX8

Column: Table1.xlsx-Table_S1-Supplementary_Table_S1_Complete_cuproptosis-related_gene_set_n_1_046
Genes (1002): SCIN ICMT TKT HS3ST1 AQP9 PPP3CC NPC1 NFKBIE IDH3A CTSH TRMT11 ECSIT CDKN1C SCN2A EIF2B3 SELENOP IFI6 WNT5A CAV1 PMM2 UGCG CALM2 BCL2L13 UBXN6 AOC1 MAGI2 RPS23 LAMP1 STAC GALNT7 CARS1 OR51E2 KCMF1 CLDN10 LPGAT1 TMT1A ATOX1 HNRNPU ASAH1 TFRC SLC4A3 IL6ST AQP1 ARHGAP35 CRYAB ADH1B NQO2 SPINK4 RAP2A SGK2 ATP5F1D PLEKHO2 EMG1 TMEM97 ABHD8 HILPDA HOXA2 EGR1 PHC2 ZNF473 MBD4 GRK4 C6orf136 ELL RHOC RACGAP1 CACNA1B POLD2 FAM107A TM9SF3 FXYD5 PROM1 KIF2A TRIM37 SSR2 ABLIM3 ANK2 CPNE1 ASB7 LBH SMC4 MLNR WWC1 IL1A PDIA4 CISH INTS8 AGR2 PEX11A MAGEL2 TRIM38 SYNDIG1 NLRP3 HOXD12 TNKS2 SH3YL1 HSPB8 PIGO FGF20 GPI CDC50B ARL4C ASPH MYL3 CALML4 SELP SCO1 HSPB2 MRPS30 CST6 HAAO SMPD1 MT1G RIT1 RHCE CAMK2A CLPX MT2A ITIH3 LMNB2 EFEMP1 ANO10 RFX7 PDCD2 VTN SOD3 PTPRS SNTB2 RSRP1 SPN HELZ MFAP5 GABRP ASCL1 CNIH4 PXDC1 REG1A SPPL2B NUP98 PTH2R DNM1L PELO MT1H NUFIP1 GIPC1 PDHB SDC1 MRPL24 HOMER3 HEY2 KLRB1 CYP2E1 ID1 MEFV RXRG MIPEP THOC6 CEBPD DCBLD2 NRN1 UAP1 RARRES2 CPE ADRA2C MPI GSTZ1 ATP6V1B1 ITM2A ELP1 TASOR2 SLC31A1 POLD3 TMEM176B GNAO1 CLEC3B TIGAR ERMP1 GPRASP1 POU3F1 NDUFAF4 PSMB10 AHNAK GPX2 SLC31A2 SPAG4 SASH3 PDGFRA EPHB2 ST7 GPX4 CLDN16 WTAP DDIT3 SERPINA2 AKR1B10 KREMEN2 TIA1 TRPC5 CD8A POLR1C CFAP74 GABRE PRND DEPP1 SORD REG1B STXBP1 MRFAP1L1 PCNA LCAT GINS4 LILRB3 GATA6 MAP1LC3A DDX3X BUB1 SPATA20 DYNC1LI2 MYO9B GBP1 GANAB CD44 DLAT PRSS23 CCDC91 DEFB1 HTATIP2 XIAP DRD1 UBAP2L NLRP7 ORMDL2 TIAM1 RNF123 VAMP8 ZFAND5 SLC29A2 SMG5 HLA-DQB1 SMAD3 ENTPD5 NELFE PPP2R3A VCAM1 IFI35 TMEM176A DNALI1 ME1 MT4 PAM PAPPA MEST CDH15 TSEN2 ENPEP CYP4F2 ID3 ACKR5 EMC8 DYRK3 OR1A1 SNCA BUB1B PBRM1 STX4 CDC25B GADD45A NRAP ECT2 DFFB RAD21 CIRBP IL17RB SPARCL1 SLC2A11 DNASE1L3 IPO4 FZD6 LARGE1 RSPH14 SPINT1 LPAR4 DLD ACOT11 UCN TSC22D2 ATP1B1 PLEK2 CUL5 TAGLN3 USP3 H2BC21 SSR1 AIFM1 TLX2 PKD2L2 ASAP2 RETREG1 AMBP SOBP OR3A3 DTNA PIR LRP1B GP9 CX3CR1 TMEM140 GUCY1A2 PDCD5 ZNF133 DNAJB2 TNFRSF21 CCDC22 NFIL3 SULT1A1 VLDLR LCN1 PRSS3 EPS8L1 EFHD1 GYS1 GBF1 SOD1 SRP54 NOX3 IMPDH1 COX19 LRRN2 ARF1 S1PR4 CLK1 COBLL1 DDX17 UTP14A MMP28 VPS13B HSP90B1 SALL1 PDCD1 ELK3 DTX4 CCL14 PDHA1 PDZD2 CRYZL1 CHPF LIME1 ETNK1 ZNF654 NR1H4 SERINC3 CUTC GPR25 TMEM106B MADCAM1 CDR2L PDGFB APOF GCDH RPL4 PSMB8 MT1F CACNB3 JAM3 BST2 CLN6 DAB2 SMR3B CFDP1 SLC5A2 AANAT OTUB1 CDK9 SRSF3 CDKN2A TMEM134 PDK4 PGM3 MAPK13 TGFB2 NFKBIA METTL5 NCF2 DCAF1 MAL RNF141 SLC52A1 MCM2 SPOCK1 CCL8 LTBR TTI1 F3 HOXA9 ATP5MC2 HLF PNPLA3 BMP2K DGKI SAMM50 FOLR1 TPSAB1 LANCL2 TRMO AKR1C3 RIBC2 PMP22 PLP2 ZNF189 PLCL2 BAK1 TFF1 RRAGD MAPKAP1 MAFF RABEPK LACTB2 CD200 FLOT1 TOB1 CD9 ENSA FGG LAMP2 ZFP36 TNFAIP3 TGFBR2 GSPT1 PPIF FCGR3B PTPRG IRF9 WIPI1 TMBIM4 POLR2G GLRX2 DVL3 APOLD1 SULT1C2 C3AR1 TMEM255A GGA3 TRNAU1AP TRIM31 APOL6 SKP2 ENTPD2 NUDT18 GLRB CYP24A1 TOX3 ABCB6 MRPL15 PAX8 TRIM44 TMEM50A SEC24A CA3 PSG3 COMMD1 RASSF4 LY6E AQP2 JUN TMED5 RIGI NOP2 DNAJC4 HSPD1 GPR39 CNN2 TXN2 INPP4B KHK TNFSF9 ANKRD9 CHL1 CRABP2 GPR143 DTYMK PCK2 BIRC3 GSR TSPAN13 ADA2 FCN3 MAGEB1 ANGPTL4 ELK4 TUBG1 TMED3 CHI3L1 FKBP8 CDH13 CAPG G3BP1 B3GAT3 UTS2 LILRA2 PLXNB3 PROCR GAS2 ZNF471 DNAJC10 CKMT2 ANTKMT JAK3 CBR4 ATG7 OLFML1 SEMA3B CAVIN1 AUNIP FANCE GOLGB1 RMC1 BNC2 SOD2 KCNMB4 ZNF230 CLDND1 GLS ABCB1 MYOF IFIH1 CDH6 TINAGL1 HLA-DRA MT3 KLF6 C3 FYN VAMP5 SEMA4A EFNA1 GNA11 CRYAA ELF3 WLS KIAA0513 MOAP1 AKIP1 SLC15A1 ECM1 ATP5ME PTPRO ATP7B TNFRSF25 TMEM214 TAS2R1 JAM2 SLC38A6 FAM174C BRWD1 CBX6 SATB2 IMPDH2 MC5R ARHGEF3 PRNP CYP1A1 TBC1D4 CCL20 GCLM ARAP3 ADRA2A EIF4A2 GMPPB NRCAM APP HEXA LRRC59 PIK3CA POU2AF1 HNRNPC LCK GMNN PLTP MT1A EIF2B1 GINS3 CLCN4 VRK3 RFPL1 AMMECR1 RGS7 IGFLR1 BHLHE40 ATP7A DDB2 FGF23 GAREM1 SOX9 RNASET2 ATF3 ANKRD6 GAST ICAM1 RNASEH2B PGC GTF2E2 PTMA FUS AMACR APBB1IP CFD TMEFF1 THBS4 FKBP1B ATP6V0E1 SLC39A14 CDA HIF1A FES TMPRSS4 RELB SPTA1 LAMB3 SLC38A4 ANXA5 EYA2 NRXN3 PLAT TEAD4 OR11A1 STEAP1 SCO2 PRELID3B CRIP1 RAP1GDS1 ELAVL2 GHR CLPS ZDHHC24 PGAP6 EML1 SLC17A2 ENAH SOX17 TRIM9 CIAO2B FOXN1 EEF1E1 TIAL1 RAB11FIP1 PITX3 CA2 FASN PAFAH1B3 DDAH1 ST6GAL1 GNAZ UBE2L6 SERPINA4 PLEKHA5 TNFRSF1A PARP8 VNN1 MUC2 C2 PDHX ATP9A EFNA4 AUH BORA FBXO42 SUMO4 RASSF2 PHACTR1 SERPINA3 TNFAIP2 MT1X GAGE1 VWF LRCH4 TOMM34 RESF1 TMX1 NLRP2 LIPC F5 ATF2 FADS3 GOLM1 CCNG2 RPH3AL IQCB1 TNFSF10 WDR3 ZBTB16 HOOK1 SHTN1 JUND MRPL42 ABCC8 TRIM45 GPR52 CREM PLIN2 NDUFS6 ACKR1 KCNJ1 DLST EVX1 DIAPH1 DNASE1L1 VASP DENND2D MYT1 LYRM2 CEBPB KLF2 PCYOX1L CHMP5 PTPN1 CXCL10 CSNK2A3 CD48 MED23 PDGFC BACE1 SYNE1 GNAI1 FAM131A CTSA HLA-E GAS6 STK16 MRPS7 CPVL IFNAR2 RAMP1 FOXE3 COL11A2 GRAMD1C ACSL5 CCHCR1 CRABP1 IRAK1 SLC25A3 FN1 HBB KCNJ16 ZNF10 COQ10B ZNF22 NFE2L2 RUBCN IL32 ABHD5 LAP3 CCR2 GFPT1 MT1E ATP2C2 LUM SCN8A GSN NXT2 TYMP FSTL1 SLC37A1 CSAD MTR RRAGC PPP1CB ZSCAN31 CA4 EVI2B STX7 HOXD9 MYBPH DMAC2L AKR1C1 GBP2 ATP10A HMOX1 OGA TNFRSF10C PPP4C SCLY SLC35F6 TIPARP GOLGA8B NRP1 G0S2 ACSM3 MBOAT7 CDH1 VMP1 CYP4A11 CCL4 MT1HL1 FGB APCS SPOCK2 EPB41L4A PLAAT4 MT1M MRPL2 RARRES1 SPATS2L DESI1 FGL2 SLC6A12 XPNPEP2 ACTN1 NEU1 ACAA1 PECAM1 MT-CO1 MTF1 RANBP9 SHLD2 USP14 EFHC1 LCMT2 EFR3A SOSTDC1 NCR1 SPEF1 CLIC5 ZKSCAN7 SNRK ARSF FUCA1 NDNF MRPL46 CHCHD3 VAV3 XAB2 MOG TFB2M WT1 SPAM1 TRIAP1 UBE2K GADD45B CCL2 ENO2 MRPL35 PLAC8 RALA PLA2G4C MALT1 TAP1 TSC22D3 ALDH1A2 RNASEH2A HEMK2 ECHS1 SNX10 F12 MEOX1 TIMP3 APOC2 ALDH1B1 DNAAF11 PNMA2 PSMB9 DAXX TDRD7 ZNF205 PARK7 FDX1 UBD PUM3 MEF2A DPYSL2 LIPT1 CD2 ITM2C LIN7B PVALB LBP MCC LOXL2 CAPN3 C1R IL2RB CEL PIWIL1 MAGEA8 PARP1 TMEM100 TUFT1 MIP PCOLCE2 ZDHHC13 ITM2B TOX B4GALT5 FGFR2 GC ABCA4 SLC25A46 MAPK3 UNC13B ITGB3BP ESF1 B3GAT1 RCVRN SLC22A13 BSCL2 RAB15 GCNT3 DMTF1 GLB1L2 HLA-F ACSF2 CCL25 S100A2 PLPP3 TBX3 HOMER2 ENOX1 SMC3 IFNA8 PDE2A SECTM1 KRTAP2-4 NID2 SLCO2A1 RBPMS TFCP2L1 PRKG2 IGFBP7 BCR ZSCAN2 NINJ1 EPYC MYO1C NUAK1 EPHX1 TSPAN31 LIAS SLC35D2 STAT1 ADM MARCKSL1 NONO AASDHPPT RRAS2 SH3GL2 NGB HBA2 ADISSP ARHGAP25 NUDT21 MYCL NRAS NDUFS1 ZNF20 AMOTL2 HSPBAP1 DBI BICRA KLRK1 CFAP20 TCN1 EFNB2 PPP1R1A SDHC HNRNPD HADHB SAT1 ARG2 SGCB SURF1 WARS1 RGS3 CD164 TRABD SLC19A3 CDK1 RAB5IF CLDN8 HSF1 RBX1 CADM3 HPS1 MT1B GNA14 PGCKA1 DSPP NPHS2 CYBC1 CRYBG2 CA12 MTMR6 ADAM12 NUDT15 ACTG1 MARCKS S100A6 BECN1 CARHSP1 NDUFAF7 NHERF4 CFB PLA1A FGA

Column: Table2.xlsx-Table_S2-Supplementary_Table_S2_Ceruloplasmin_CP_-associated_gene_set_used_for_PPI_network_construction_n_637
Genes (604): IL2RA F8A1 APOC2 COG1 TTR SFTPD GSTP1 SHBG SCO1 RPL21 COG3 RPL31 AIFM1 RPS5 CXCL8 AP1G1 HLA-B AREG EXT2 EPAS1 CEL COG5 APOA2 CLU EPCAM DRD3 LAP3 EIF3M SERPINA3 IGF1 DPAGT1 EXT1 ATP4A APLN USF2 RPL27 RARB DPM2 RPL22 DAG1 RPL9 RPS28 SYP LTF SETD2 SLC6A3 SNCA DHDDS LEP HABP2 ICAM1 GOLGB1 DPM1 ENO2 FGF2 EFEMP2 EIF6 ALG14 ATP6AP1 ABCC11 SLC2A2 EIF1AX PLA2G6 GSTM1 F5 STEAP1 GSR NAGLU ADIPOQ SRI IL1RN RPL24 RPS19 RAF1 IL6R ATP7A JUNB CX3CL1 CCL5 TFF3 PCDHGC3 RPS6 OXA1L RPS27L G6PC1 COG7 VPS33B CEACAM3 FECH CBS RPL7 UCN3 CEP290 PRNP ITGA11 SCGB1A1 BHMT P4HB IREB2 RPS24 NDUFS4 LPL EPRS1 SRD5A3 SI RPS2 DUSP1 ATP6V0A2 COL6A1 SLC4A1 TFPT RPL36 ARSA CCK RPS16 CCDC22 AP1G2 SLC35D3 ALAS2 COX11 NQO1 RPL23 RPS15A ATP6V1E1 EIF4H MAOB FDX1 HSP90AA1 RPS27A STK11 NDRG1 MBD6 VMA12 RPL32 ALG3 ALPP FXN MMP2 LALBA CUBN SP1 ALG8 IL10 CSF1R IGFBP2 HBB FAH ASS1 ATP1A1 CD40LG TMPRSS6 UBA52 SCHIP1 APOB CCDC93 P4HA2 GC CSF3R FBLN5 ALG1 HMOX2 CLCN4 RPL28 RPS3 PROC SLC11A2 HSPA8 RPS12 SLC35C1 COL11A1 RPS9 GANAB CYP3A4 EIF2AK3 DOLK FGF1 PGM1 GNAS PRL ITLN1 EIF3I ENTPD2 RPL14 THRB STATH COL1A2 RPL35 ELF3 RPL39 GPT CCN2 C20orf204 GSTT1 COMMD10 PNOC RPS21 ALG13 HPS3 GAST HEXA EIF2S2 ARNT NPHS1 SSR4 HNF4A SLC33A1 HEPHL1 SLC35D2 PLA2G7 RPL26 VWF PPBP RPL22L1 FTH1 CEP89 A2M ACE CDKN3 IL6 CYCS EIF4A2 GPX3 RPL10A HGF RPL30 ADCYAP1 RPL4 TOE1 GAP43 RPS4Y2 AZGP1 M6PR CYB5A PLG RPS26 VEGFA VMA22 TERT GPX1 RTF1 SPP1 CTSD RBP4 SETX DRD2 RPS14 A1BG EPS15 RPS25 RPL41 HFE HMOX1 SLC35A2 SLC30A9 CSRP1 ATP6AP2 RPL5 SORD RPL36AL ATOX1 EIF3B RPS29 LIPT1 RPS20 SERPINC1 MAN1B1 HEPH GFAP AHSG EDN1 PANK2 SLC31A1 AP1S3 AFP PPIG RPL17 RNASE3 EIF3J SEC23B THPO PON1 MSMB COG8 MTRR COMMD1 APP AP1S1 CCS RPL39L GSN NAMPT HBG2 RPL29 GOSR1 FLT3 RPS11 ANPEP WDR45 RYR1 PTPN22 SCO2 RPL11 PRKCSH EIF4E AFM CFP EIF4B SELE COPZ1 PEPD SERPINA12 DNAH8 PGAM4 TFRC ERBB2 TMEM165 C19orf12 DDOST REN STT3B MTHFR CHKA ORM1 FGB LOX ALG6 HJV GAPDH RPL38 LIAS VPS13A RPL3L BGLAP RPS7 P2RX7 EIF3H PRKAA1 RPS17 EIF3A AP5S1 DLAT AKR1A1 RPL27A HMGCR SOD1 GGT1 ITIH3 RPLP2 B4GALT1 CAT G6PD PGAM1 STT3A DBH FAU SRC PEX1 SLC11A1 RPL34 ALG12 TNFSF15 PIGA ETV4 RPL12 EIF3K ABCB4 ATL1 NGLY1 CYBRD1 VIPAS39 CA12 S100A9 ACO1 MT-CYB SLC17A5 RELN DPM3 RBP1 PGK1 PYCR1 PNPLA3 CRP TF RPS15 MELTF AMBP RPLP1 LEMD3 AARS1 RPL18 NPC1 OTC ARHGEF10 CP HPRT1 COL1A1 MOGS F8 MPLKIP COG2 KARS1 STAT3 BICD2 MMP1 AP1B1 CFB CHI3L1 TOR1A APOC3 RPL13A EIF3G HAMP ESD CTSB IL5 RPS8 FA2H RPS18 EIF3C SLC39A14 RPL37A TP53BP1 SERPINA7 ALG11 SLC40A1 GNE FBLN1 PNPLA2 HIF1A GSTM3 APEH TH ATP6V1A TFAP2A SERPINA1 APOH EIF4G1 SAA4 RPL15 EIF3D MMP12 RPL10 GLUL GPT2 PAX8 TMSB4X RPL13 AP1M1 VPS35L C4A RAB33A FIBP F3 UMOD FTL HLA-DRB1 ENPP2 MPO SEPSECS TGFA MSBP1 TM6SF2 IL3 HDC ENG F10 MPI ABCC2 AP1M2 B2M INS RPS3A MT2A TFR2 TXN THAP1 COASY AP5M1 RPL6 APOE CLEC3B RAB7A ARF1 C3 SLC31A2 APOA4 FTMT APOA1 EIF3L IL5RA AIMP2 SELENBP1 CSN1S1 GLRX NPHS2 TP53 POU1F1 CST3 AOC1 PDGFC GOLM1 S100A8 PLA2G1B AKR1B1 RPS4X IGSF22 CDX2 RUNX2 BIK RPL36A MPDU1 ENTPD7 AFG2A EIF4A1 IL1B HLTF COX17 TAF1C IL1R1 HP S100B NOS2 JUN VHL RPL7A IL2 CCL2 CYP1A1 RPL26L1 PMM2 MTF1 RPL35A S100A2 SYNCRIP TNF GRIN2B RPL3 MGP LPO XDH EIF2S1 COG6 APOD PABPC1 CXCL10 RPS27 SLC2A1 ALG2 SLC35A1 HPX DCAF17 RPL8 XIAP ANGPTL2 EIF3F PAM MECOM F2 TYR EIF3E SLC35D1 RPSA RPS10 ELN RPS23 RHO SNAP29 RPL23A RPLP0 RETN COG4 STX5 ALB AP4M1 FOXO1 TRAPPC11 CHRNA4 FLT1 CTSG SERPINA6 CYP1A2 RPS13 RPL37 ALOX5 SERPINE1 MB S100A13 MAN2A1 HSPE1 RPL18A ATP7B PGM3 CD79A SOD3 COL2A1 SOD2 MT1E RPS4Y1 PRTN3 EIF2S3 AP1S2 RPL19 RPL10L BAX
